Paper: PMC10879095
Gene lists read by software from the paper's tables and supplementary files (Rummagene). Names were converted to human gene symbols, whatever the organism studied; row order is not kept.

Column: 41598_2024_54643_MOESM2_ESM.xlsx-STable_5-75_immune_checkpoint_genes
Genes (75): ADORA2A ARG1 BTLA BTN3A1 BTN3A2 CCL5 CD27 CD274 CD276 CD28 CD40 CD40LG CD70 CD80 CTLA4 CX3CL1 CXCL10 CXCL9 EDNRB ENTPD1 GZMA HAVCR2 HLA-A HLA-B HLA-C HLA-DPA1 HLA-DPB1 HLA-DQA1 HLA-DQA2 HLA-DQB1 HLA-DQB2 HLA-DRA HLA-DRB1 HLA-DRB5 HMGB1 ICAM1 ICOS ICOSLG IDO1 IFNA1 IFNA2 IFNG IL10 IL12A IL13 IL1A IL1B IL2 IL2RA IL4 ITGB2 KIR2DL1 KIR2DL3 LAG3 MICA MICB PDCD1 PDCD1LG2 PRF1 SELP SLAMF7 TGFB1 TIGIT TLR4 TNF TNFRSF14 TNFRSF18 TNFRSF4 TNFRSF9 TNFSF4 TNFSF9 VEGFA VEGFB VSIR VTCN1

Column: 41598_2024_54643_MOESM2_ESM.xlsx-STable_6-Unnamed_1
Genes (244): ACTA2 ADAMTS4 ADAMTS5 ANGPT1 ANGPT2 ARG1 AURKA AURKB B2M BLK BTLA BUB1 CA9 CCL1 CCL11 CCL15 CCL17 CCL2 CCL22 CCL26 CCL28 CCL3 CCL4 CCL5 CCL7 CCL8 CCNB1 CCND1 CCNE1 CCR10 CCR2 CCR3 CCR4 CCR8 CD160 CD163 CD177 CD19 CD22 CD226 CD244 CD248 CD27 CD274 CD28 CD3D CD3E CD3G CD40 CD40LG CD5 CD68 CD70 CD79A CD79B CD80 CD83 CD86 CD8A CD8B CDH2 CDH5 CDK2 CETN3 CIITA CLEC14A CMKLR1 COL11A1 COL1A1 COL1A2 COL3A1 COL4A1 COL5A1 COL6A1 COL6A2 COL6A3 CR2 CSF1 CSF1R CSF2 CSF2RA CSF3 CSF3R CTLA4 CTSG CX3CL1 CX3CR1 CXCL1 CXCL10 CXCL11 CXCL12 CXCL2 CXCL5 CXCL8 CXCL9 CXCR1 CXCR2 CXCR3 CXCR4 CYBB E2F1 ELANE ELN ENG EOMES ESCO2 FAP FASLG FBLN1 FCGR3B FCRL5 FFAR2 FGF2 FGFBP2 FLT1 FN1 FOXP3 GATA3 GNLY GZMA GZMB GZMH GZMK HAVCR2 ICOS ICOSLG IDO1 IFNA2 IFNB1 IFNG IKZF2 IKZF4 IL10 IL12A IL12B IL12RB2 IL13 IL1B IL2 IL21 IL22 IL23A IL4 IL4I1 IL5 IL6 IL6R IRF5 ITK KDR KIR2DL4 KITLG KLRC2 KLRF1 KLRK1 LAG3 LAMA3 LAMB3 LAMC2 LGALS7 LGALS9 LOX LRP1 LUM MCM2 MCM6 MFAP5 MIF MKI67 MMP1 MMP11 MMP12 MMP2 MMP3 MMP7 MMP9 MMRN1 MMRN2 MPO MRC1 MS4A1 MSR1 MYBL2 NCOR2 NCR1 NCR3 NKG7 NOS2 NOS3 PAX5 PDCD1 PDCD1LG2 PDGFC PDGFRA PDGFRB PGF PGLYRP1 PLK1 PLOD2 PRF1 PRTN3 PTGS2 SH2D1B SIGLEC1 SNAI1 SNAI2 SOCS3 STAP1 STAT4 TAP1 TAP2 TAPBP TBX21 TEK TGFB1 TGFB2 TGFB3 TIGIT TNC TNF TNFRSF13B TNFRSF13C TNFRSF17 TNFRSF18 TNFRSF4 TNFRSF9 TNFSF10 TNFSF4 TNFSF9 TRAT1 TWIST1 TWIST2 VCAM1 VEGFA VEGFB VEGFC VSIR VTN VWF XCL1 XCR1 ZAP70 ZEB1 ZEB2

Column: 41598_2024_54643_MOESM2_ESM.xlsx-STable_6-Unnamed_7
Genes (1239): ABCG2 ABL1 ABRAXAS1 ACKR3 ACOD1 ACSL1 ACTA2 ACVR1 ACVRL1 ADA ADAM12 ADGRA2 ADK ADM ADORA2B AEBP1 AEN AFMID AFP AGER AGR2 AGT AIFM1 AK4 AKAP12 AKIRIN2 AKR1B1 AKT1 ALDH1A1 ALDH1A3 ALDOC ALKBH2 ALKBH3 ALOX5 AMD1 ANG ANGPT1 ANGPT2 ANGPTL4 ANLN ANP32E ANPEP ANXA1 ANXA2 ANXA5 APAF1 APC APEX1 APEX2 AQP1 AQP5 AREG ARID3A ARX ASCL1 ASCL2 ASF1B ASPM ASPN ATAD2 ATF3 ATF4 ATG5 ATM ATOH1 ATP11C ATP2B1 ATP2B2 ATP5PB ATP7A ATR AURKA AXIN2 AXL AZGP1 B2M B4GALT1 BABAM1 BABAM2 BAG1 BAK1 BATF BAX BAZ2B BBC3 BCAP31 BCL10 BCL11B BCL2 BCL2L11 BCL2L2 BCL3 BGN BHLHE40 BID BLM BLOC1S6 BMF BMI1 BMP10 BMP2 BMP6 BMPER BMPR1A BMPR2 BNIP3 BNIP3L BOC BOK BORA BRAF BRCA1 BRCA2 BRCC3 BRIP1 BSG BTG2 BUB1B C1QB C6orf62 CA12 CA2 CA9 CALD1 CAMK2N1 CAPG CARM1 CASP2 CASP4 CASP8 CASP8AP2 CASP9 CAV1 CAV3 CBX1 CBX5 CCBE1 CCDC88A CCL18 CCL19 CCL2 CCL20 CCL23 CCL3 CCL4 CCL5 CCL7 CCL8 CCN1 CCN2 CCNA2 CCNB1 CCNB2 CCND1 CCND2 CCNE1 CCNE2 CCNF CCNG2 CCNH CCNO CCR2 CCR7 CCRL2 CD200 CD24 CD274 CD33 CD34 CD38 CD40 CD40LG CD44 CD55 CD6 CD74 CD80 CD86 CDC20 CDC25A CDC25B CDC25C CDC42 CDC45 CDC6 CDCA2 CDCA3 CDCA5 CDCA7 CDCA7L CDCA8 CDCP1 CDH11 CDH17 CDH2 CDIP1 CDK1 CDK2 CDK5RAP3 CDK6 CDK7 CDKN1A CDKN1B CDON CEACAM1 CEACAM5 CEBPA CEBPB CEMIP CENPA CENPE CENPM CENPW CETN2 CFTR CHAF1A CHAF1B CHD7 CHEK1 CHEK2 CIB1 CIDEB CITED2 CKAP2L CKAP5 CKS1B CKS2 CLEC4A CLIC1 CLIC5 CLSPN CNOT1 CNOT10 CNOT11 CNOT12 CNOT2 CNOT3 CNOT4 CNOT6 CNOT6L CNOT7 CNOT8 CNOT9 COA8 COL10A1 COL11A1 COL1A1 COL1A2 COL3A1 COL4A1 COL5A1 COL5A2 COL6A2 COL6A3 COMP COPZ2 CORO1C CPAP CRADD CREB1 CREM CRHBP CRIPTO CRISPLD2 CRP CSE1L CSF1 CSF1R CSF2 CSF3 CTC1 CTNND1 CTSB CTSK CTSL CTTN CX3CL1 CXCL1 CXCL10 CXCL11 CXCL12 CXCL13 CXCL2 CXCL3 CXCL5 CXCL6 CXCL8 CXCR2 CXCR4 CYBA CYP26B1 CYTIP DAB2 DAB2IP DAPK3 DBX1 DBX2 DCK DCSTAMP DCT DDB1 DDB2 DDIT3 DDIT4 DDR2 DDX5 DEDD2 DENND5A DEPDC1B DHFR DISC1 DLGAP5 DLL4 DNAJA1 DNER DNM1L DNMT3A DOCK7 DPP4 DRAM1 DRD1 DSCC1 DSN1 DTL DTYMK DUSP1 DYRK2 E2F1 E2F2 E2F4 E2F5 E2F7 E2F8 EBF1 EBI3 ECM1 ECT2 EDN1 EDN3 EDNRA EDNRB EEF1A1 EFNA1 EFNB2 EGF EGFR EGLN1 EGLN3 EGR1 EGR3 EIF4B EMP1 EMX1 EMX2 ENC1 ENG ENO2 ENOPH1 ENOSF1 EOMES EP300 EPAS1 EPB41L5 EPCAM EPHA2 EPHB2 EPHB4 ERBB2 ERBB3 ERBB4 ERCC1 ERCC2 ERCC3 ERCC4 ERCC8 EREG ERG ERO1A ESM1 ESR1 ESR2 ETS2 ETV1 EVI2A EXO1 EZH2 EZR F12 F2RL1 F3 FABP7 FADD FAM162A FAM20C FANCA FANCB FANCC FANCD2 FANCE FANCF FANCG FANCI FANCL FANCM FAP FBLIM1 FBLN2 FBLN5 FBN1 FBXO27 FCER1G FEN1 FERMT1 FFAR2 FGF18 FGF2 FGF7 FGF8 FGF9 FGFR1 FGFR2 FLOT2 FLT1 FLT3LG FLT4 FN1 FNBP1 FOS FOSL1 FOXA1 FOXA2 FOXA3 FOXC2 FOXG1 FOXM1 FOXN3 FOXO4 FOXP1 FSCN1 FSTL1 FUT4 FXR1 FZD3 G0S2 GADD45A GAS1 GAS2L3 GATA1 GATA2 GATA3 GATA4 GATA6 GBP2 GCH1 GCLM GDF7 GDNF GDPD5 GFAP GFI1 GINS1 GINS2 GLI1 GLIPR1 GML GNAS GPC3 GPLD1 GPM6A GPSM2 GPX2 GREM1 GRPEL1 GSC GSN GSX2 GTF2H1 GTF2H3 GTF2H4 GTF2H5 GTSE1 GUCY1A1 GYS1 H1-0 H2AC6 H2AX H2AZ1 H2BC12 H2BC21 H3-3B H4C3 HACD3 HAPLN1 HAS2 HBB HDAC2 HELLS HEPN1 HES1 HEY1 HEY2 HGF HHEX HIC1 HIF1A HILPDA HIPK2 HJURP HK1 HK2 HLX HMGA1 HMGA2 HMGB1 HMGB2 HMGB3 HMMR HMOX1 HNRNPDL HNRNPH1 HNRNPL HNRNPM HNRNPU HOPX HOXA5 HPSE HSD17B4 HTRA1 ICAM1 ICOSLG ID1 ID2 ID4 IDH1 IDO1 IER3 IFI16 IFI30 IGF1 IGF1R IGF2BP3 IGFBP2 IGFBP3 IGFBP4 IKZF1 IL11 IL12B IL13 IL15 IL18 IL18R1 IL1A IL1B IL1R1 IL2 IL20 IL23A IL23R IL31RA IL4 IL4R IL6 ILK ING4 INHBA INSM1 INTS8 IRAK2 IRF4 IRS2 IRX3 ITGA3 ITGA5 ITGA6 ITGAM ITGAV ITGB1 ITGB3 ITGB8 ITGBL1 JAG1 JAG2 JMJD6 JUN JUNB KAT5 KDM1A KDM3A KDM6B KDR KIF11 KIF14 KIF1B KIF22 KIF23 KIF2C KIF5B KIFC1 KIT KITLG KLF6 KLF7 KLHL24 KLK10 KLKB1 KPNA2 KRAS KRT14 KRT19 KRT8 L1CAM LAMB1 LAMB2 LAMC1 LAMC2 LASP1 LATS2 LBR LDHA LEF1 LEP LGALS1 LGALS3 LGALS9 LGR5 LHFPL5 LHX1 LHX5 LIF LIG1 LIG3 LIG4 LITAF LMNA LOX LOXL2 LRATD1 LRIG1 LRRC15 LRRC17 LUM LY6D LYAR LYN LYZ MACC1 MAD2L2 MAFF MAML1 MAP2K1 MAP2K3 MAPK14 MAPK3 MARCKS MBD4 MBOAT1 MCAM MCM3 MCM4 MCM5 MCM6 MCM7 MCOLN3 MDM2 MDM4 MED1 MEF2A MEF2C MELK MESP1 MESP2 MET METTL3 MFAP5 MGMT MIF MKI67 MLLT10 MLLT11 MLLT3 MME MMP1 MMP11 MMP13 MMP14 MMP2 MMP3 MMP7 MMP9 MNAT1 MND1 MOAP1 MPG MPZL2 MRE11 MRPS18B MSN MST1R MTA1 MTDH MTOR MUC1 MUTYH MXI1 MXRA5 MYB MYC MYF5 MYF6 MYH9 MYL9 MYLK3 MYO7A MYOD1 MYOG MZT1 NAMPT NANOG NASP NBN NCAM1 NCAPD2 NCKAP1L NDC80 NDRG1 NDUFB7 NEDD9 NEK11 NEK2 NEK5 NELL2 NFAT5 NFATC2 NFATC4 NFE2 NFIA NFIB NFIL3 NFKB1 NFKB2 NFKBIA NHERF1 NID2 NINJ1 NKAP NKX2-1 NKX2-3 NKX2-5 NODAL NOTCH1 NOX4 NPM1 NR2F1 NR3C1 NR4A1 NR4A2 NRARP NRG1 NRIP1 NRP1 NT5E NTHL1 NTRK1 NTRK2 NUAK1 NUCKS1 NUF2 NUMBL NUP37 NUPR1 NUSAP1 OCSTAMP ODC1 OGG1 OLFM1 OLFM4 OLFML2B OLR1 OPHN1 OPTN ORC6 OSM OSMR OSR1 OTULIN OVOL2 P2RX7 P4HA1 P4HA2 PABPC1 PAFAH1B1 PALB2 PAM PARP1 PARVA PAX2 PAX6 PBK PCBP4 PCDH9 PCNA PCOLCE PDGFA PDGFB PDGFRA PDGFRB PDK1 PDPN PDZD7 PF4 PFKFB3 PFKFB4 PFKP PGF PGK1 PGM1 PHLDA3 PIDD1 PIF1 PIK3CA PIK3R1 PITX2 PKM PLAGL1 PLAU PLAUR PLIN2 PLK2 PLK3 PLK4 PLOD2 PLPP3 PLS3 PMAIP1 PMCH PML PNN POLA1 POLA2 POLB POLD1 POLD2 POLD3 POLD4 POLE POLE2 POLH POLI POLK POLL POLN POLR2C POLR2D POLR2E POLR2F POLR2G POLR2H POLR2I POLR2J POLR2K POSTN POU4F3 POU5F1 PPARG PPFIA4 PPFIBP1 PPIC PPP1R13B PPP1R15A PPP1R3C PPP2R1B PPP2R5C PRC1 PRDM1 PRIM1 PRKCI PRKD1 PRKDC PRMT1 PROM1 PROS1 PROX1 PRR11 PRRX1 PSCA PSEN1 PSMA2 PSMB4 PSMD14 PSME4 PSRC1 PTGER4 PTGS2 PTHLH PTK2 PTK2B PTK7 PTMA PTN PTP4A3 PTPN11 PTPRC PTPRG PTPRO PTPRS PTPRZ1 PTTG1 PTX3 PXN PYCARD QPCTL RAB25 RAB42 RAC1 RACGAP1 RAD21 RAD23B RAD50 RAD51AP1 RAD51B RAD51C RAD51D RAD52 RAD9A RAG1 RALY RAMP2 RAN RANGAP1 RASGRP1 RB1 RBBP6 RBL1 RBL2 RBM38 RBM6 RBPMS REL RELA RELB REV1 REV3L RFC1 RFC2 RFC3 RFC4 RFC5 RGCC RGMB RGS1 RGS16 RGS4 RHAG RHOC RIF1 RIPK2 RIPK3 RNASE4 RNF144B RNF168 RNF213 RNF43 ROBO1 ROCK1 RPA1 RPA2 RPA3 RPS27A RPS3 RPS6KA6 RRAS2 RRM1 RRM2 RRM2B RSPO3 RUNX1 RUNX2 RXRA S100A4 S100A8 SACK1D SAP30 SAT1 SATB1 SAV1 SCRIB SDC1 SDC4 SDCBP SEC24B SELE SELP SEMA4A SEMA5A SEMA7A SEPHS2 SERPINB2 SERPINE1 SERPINH1 SET SFN SHC1 SHCBP1 SHISA5 SHOX2 SIRT1 SIVA1 SKIL SLAMF1 SLBP SLC12A2 SLC1A2 SLC25A5 SLC28A2 SLC2A1 SLC2A3 SLC4A7 SLITRK6 SMAD2 SMAD4 SMC4 SMO SMOC2 SMUG1 SNAI1 SNAI2 SNCG SNN SNW1 SOD1 SORT1 SOX1 SOX10 SOX11 SOX17 SOX18 SOX2 SOX3 SOX4 SOX6 SOX9 SP100 SP3 SPAG4 SPARC SPDYE1 SPDYE5 SPHK1 SPHKAP SPI1 SPIDR SPOCK1 SPP1 SPTBN1 SRC SRF SRGAP2C SRPX2 SRSF3 SSRP1 STAT1 STAT3 STAT5A STAT5B STBD1 STC1 STC2 STK11 STK3 STK4 STMN1 STMN2 STRC SVIL SYF2 SYK TACC3 TAGLN TAL1 TAOK3 TATDN3 TBX1 TCF12 TCF4 TCF7L2 TDG TDP1 TEK TENM4 TERT TFAP4 TFDP1 TFDP2 TFPI TFRC TGFB1I1 TGFB2 TGFBI TGFBR1 TGFBR2 TGFBR3 TGM2 THBS1 THBS2 THRA THY1 TIMP1 TIMP3 TIPE1 TIPIN TK1 TLR2 TLR4 TLR7 TM4SF1 TMC1 TMEM100 TMEM109 TMEM158 TMEM45A TMPO TMPRSS4 TNC TNF TNFAIP2 TNFAIP6 TNFRSF12A TNFRSF1A TNFRSF1B TNFRSF21 TNFRSF4 TNFRSF9 TNFSF10 TNFSF11 TNFSF4 TNFSF9 TNIP1 TNIP2 TOP2A TOP3A TOX3 TP53 TP53BP1 TP53BP2 TP53I3 TP63 TP73 TPBG TPI1 TPSB2 TRA2A TRA2B TRAF6 TRIAP1 TRIP10 TROAP TSC1 TSLP TSPAN2 TSPAN31 TSPAN6 TTK TUBA1A TUBB TUBB3 TUBB4B TUBB6 TUBG1 TWIST1 TXNDC9 TXNIP TYMP TYMS UBA52 UBB UBC UBE2N UBE2T UBE2V2 UBR7 UGT8 UHRF1 UIMC1 UNG USP1 USP28 VAV2 VCAM1 VCAN VEGFA VEGFC VEGFD VIM VLDLR VNN1 VRK1 WASF3 WDPCP WDR76 WNT1 WNT11 WNT16 WNT2 WNT3A WNT5A WNT5B WNT7A WNT8A WRN WRNIP1 WT1 WWOX WWTR1 XAB2 XBP1 XPA XPC XRCC1 XRCC2 XRCC3 XRCC4 XRCC5 XRCC6 YAP1 YBX1 ZAP70 ZBTB1 ZBTB10 ZBTB8A ZC3H12A ZEB1 ZEB2 ZNF292 ZNF335 ZNF385A ZNF395 ZNF793 ZWILCH ZWINT

Column: 41598_2024_54643_MOESM2_ESM.xlsx-STable_6-Unnamed_9
Genes (177): ANXA1 ARG1 ARG2 B2M BIRC5 BTLA CADM1 CALR CCL1 CCL11 CCL17 CCL19 CCL2 CCL20 CCL21 CCL22 CCL24 CCL26 CCL28 CCL3 CCL4 CCL5 CCL7 CCR10 CCR4 CCR5 CCR6 CCR7 CD160 CD2 CD226 CD244 CD247 CD27 CD274 CD28 CD3D CD3E CD3G CD40 CD40LG CD48 CD58 CD70 CRTAM CSF1 CTLA4 CX3CL1 CXCL1 CXCL10 CXCL11 CXCL12 CXCL13 CXCL16 CXCL2 CXCL3 CXCL5 CXCL6 CXCL8 CXCL9 CXCR2 CXCR3 CXCR4 CXCR5 DNMT1 EDNRB EZH2 GZMB HAVCR1 HAVCR2 HLA-A HMGB1 HSP90AA1 HSP90AB1 HSP90B1 HSPA12A HSPA12B HSPA13 HSPA14 HSPA1A HSPA1B HSPA2 HSPA4 HSPA5 HSPA6 HSPA8 HSPA9 ICAM1 ICOS ICOSLG IDO1 IDO2 IFNA1 IFNA10 IFNA13 IFNA14 IFNA16 IFNA17 IFNA2 IFNA21 IFNA4 IFNA5 IFNA6 IFNA7 IFNA8 IFNB1 IFNE IFNG IFNW1 IL10 IL12A IL12B IL13 IL1A IL1B IL2 IL4 IRF5 ITGB2 KLF2 KLRK1 LAG3 LAIR1 LGALS9 MAGEA4 MDM2 MICA MICB NECTIN3 NOS1 NOS2 NOS3 NT5C PDCD1 PDCD1LG2 PDIA3 PRF1 RAET1E RAET1G SLAMF1 SLAMF6 SLAMF7 SLAMF8 SLAMF9 SMC3 STAT1 TAP1 TGFB1 TIGIT TIMD4 TLR1 TLR10 TLR2 TLR3 TLR4 TLR5 TLR6 TLR7 TLR8 TLR9 TNF TNFRSF14 TNFRSF18 TNFRSF25 TNFRSF4 TNFRSF8 TNFRSF9 TNFSF14 TNFSF15 TNFSF18 TNFSF4 TNFSF8 TNFSF9 TP53 VEGFA VSIR VTCN1

Column: 41598_2024_54643_MOESM2_ESM.xlsx-STable_11-RCDGP1
Genes (60): ACTN1 APOL1 ARL4C ASF1B BCL3 C1RL C4BPB CD93 CDC20 CLEC2B CLEC4F COL1A1 COL4A2 COXFA4L3 CTSC CYP19A1 ELF4 EREG FRMPD1 GAS2L3 GBP2 GNA15 GPX8 HSD3B7 ICAM1 IL1R1 IRF1 KCNIP2 KDELR3 KIF26A LAMB1 LTBP2 LTBR LYZ MAP3K8 MMP14 MXRA5 NRP1 OLFML2B P4HA2 PDIA5 PLAUR PLBD1 PLEK2 PRSS23 RAB27A SCN3A SLC25A24 SLC29A1 SLPI SP100 SPAG4 ST8SIA4 STAB1 TCIRG1 TMEM176A TMEM176B TNFAIP3 TNK2 TYMP

Column: 41598_2024_54643_MOESM2_ESM.xlsx-STable_11-RCDGP2
Genes (77): ADAM8 ANGPTL4 ANPEP ARHGAP18 ARL4C ASS1 ATF3 BACE2 BMP2 C1R C1RL C3 C5AR1 CASP1 CASP4 CCL5 CD14 CD300A CD70 CDCA8 CDCP1 CLCF1 CLEC4F COL3A1 COL6A2 COL6A3 COXFA4L3 CTSZ CYP19A1 EFNB2 EMILIN1 EPHA1 EREG F13A1 FBLN5 FCER1G FSTL1 GJA5 GLRX HSPA6 HSPG2 IER3 IKBIP ISG20 KCNIP2 LAMC1 LAPTM5 LOXL1 LRRC25 LRRC32 MYO1B OLFML2A OLFML2B PLEK2 PLSCR1 PODNL1 PPIC PTGES RAB42 RUNX1 S100A13 S100A8 S100A9 SEC24D SECTM1 SERPING1 SERPINH1 SIRPB1 SLC6A6 ST14 TGFB1I1 TGFBI THBD TSLP TUBA1C VASN VKORC1

Column: 41598_2024_54643_MOESM2_ESM.xlsx-STable_15-Unnamed_0
Genes (55): ANXA2 BMP2 C5AR1 CCL2 CCR2 CFI CHI3L1 COL1A1 COL3A1 CTSB CTSC CXCR3 DENND2D EMILIN1 F13A1 FCER1G FCGR2B FN1 FOLR1 GZMA GZMK HMOX1 ICOS IGFBP2 IGFBP4 ISLR LIF LOXL1 LUM MGP MMP14 MMP19 MXRA5 NPC2 NRP1 P2RY6 PLOD1 PTX3 RAC2 RUNX1 S100A11 SERPINA1 SERPINB8 SERPINE1 SLC43A3 SLC67A1 SPP1 SRPX2 ST8SIA4 STEAP1 STEAP3 THBS1 TIMP1 TNFRSF10C TRAT1
